Source: Rummagene, which extracts columns of genes from supplementary tables. Genes are given as human symbols even where the study used another organism, and not in the table's order.

Genes (6): CLIC1, CLIC6, CLIC3, CLIC5, CLIC2, CLIC4
Column: fphys-11-00096.nxml--Mortality-CLIC_expression_correlation
Caption: targeting CLIC1 for cancer therapy as well as a prognosis marker. Please refer to **Table 1**  Correlation of CLIC expression with patient mortality in different cancersCLIC1CLIC2CLIC3CLIC4CLIC5CLIC6

Paper: PMC7034325
